Paper: PMC12425810
Source: Rummagene, which extracts columns of genes from supplementary tables. Genes are given as human symbols even where the study used another organism, and not in the table's order.

Column: 41588_2025_2296_MOESM4_ESM.xlsx-SupplementaryTable1-Supplementary_Table_1_Odds_ratio_OR_of_developing_CH_for_1_standard_deviation_increase_in_LTL-PRS
Genes (13): ASXL1 CALR CBL GNAS GNB1 JAK2 LOX PPM1D SF3B1 SRSF2 TET2 TP53 U2AF1

Column: 41588_2025_2296_MOESM4_ESM.xlsx-SupplementaryTable13-Supplementary_Table_13_Clonal_hematopoiesis_associated_genes_used_for_somatic_variant_calling
Genes (41): ASXL1 ATM BCOR BCORL1 BRAF BRCC3 CALR CBL CHEK2 DNMT3A EZH2 FLT3 GNAS GNB1 IDH1 IDH2 JAK2 KDM6A KIT KRAS MPL NPM1 NRAS PHF6 PIGA PPM1D PRPF40B RAD21 RUNX1 SF1 SF3A1 SF3B1 SMC1A SMC3 SRSF2 STAG2 STAT3 TET2 TP53 U2AF2 ZRSR2
